Gene lists read by software from the paper's tables and supplementary files (Rummagene). Names were converted to human gene symbols, whatever the organism studied; row order is not kept.

Genes (53): ARPC4 BCLAF1 DDX21 DKC1 DSP ERH FABP5 GFI1B GSE1 H3-3A HDAC1 HDAC2 HMG20A HMG20B HNRNPD HNRNPUL1 HRNR HSPD1 ILF2 ILF3 KHDRBS1 MDC1 MYO1C MYO1G NOP58 PHOX2B PPP1CA PPP1R9B PRDX1 RALY RCOR3 RPA1 RPA3 RPL28 RPL30 RPL32 RPL36 RPLP0 RPS13 RPS2 RPS24 RPS4X RUNX1 SAFB2 SAP18 SMARCA5 SNU13 SUPT16H TFAM THBS1 THRAP3 TUFM UBTF
Column: oncotarget-09-21007.nxml--Symbol_Name
Caption: To identify proteins that are associated with LSD**1**  LSD1 partner candidates identified by LC-MS/MS in HEL cellsGSE1KDM1A (LSD1)HSPD1RCOR1 (CoREST)HDAC2HNRNPUL1THRAP3HMG20ASMARCA5RCOR3MYO1GBCLAF1HDAC1RPS2THBS1HMG20BSUPT16HUBTFERHRPS4XRPS13RPL30RUNX1NOP58TUFMDKC1HRNRMDC1KHDRBS1SNU13TFAMHNRNPDPPP1CAILF2RPA3FABP5RPLP0MYO1CRPL28RALYRPL36SAFB2RPL32ARPC4SAP18GFI1BRPA1PPP1R9BDDX21DSPRPS24PRDX1ILF3H3F3APHOX2B

Paper: PMC5940392
